Paper: PMC12319559
Gene lists read by software from the paper's tables and supplementary files (Rummagene). Names were converted to human gene symbols, whatever the organism studied; row order is not kept.

Column: fchem-13-1617676.nxml-TABLE_2-Gene
Genes (39): AGTR1 AHR AKR1B1 ALDH2 BCL2 CD38 CLK1 CXCR4 CYP11B2 ERCC5 FGFR1 GLI2 GRK2 GSR HDAC10 HDAC2 IGF1R IGFBP2 LGALS3 MDM4 MME MTOR NAAA ODC1 OGA PABPC1 PDE4C PDK3 PIK3CA PIK3CD PLAA PON1 PRKCA PTGS1 PTGS2 SIRT1 SLC9A1 TNF YWHAG
